Source: Rummagene, which extracts columns of genes from supplementary tables. Genes are given as human symbols even where the study used another organism, and not in the table's order.

Genes (5): CD44, GAPDH, PIK3R2, PROM1, SNAI1
Column: 13046_2024_3243_MOESM1_ESM.docx-0-Gene

Paper: PMC11657537
